Paper: PMC7275070
Gene lists read by software from the paper's tables and supplementary files (Rummagene). Names were converted to human gene symbols, whatever the organism studied; row order is not kept.

Column: 42003_2020_1005_MOESM7_ESM.xlsx-Fig_2a-Transfection_Level_Top_10
Caption: deposited in the iProx database (URL: http://www.iprox.org/page/PDV0141.html) and are available under the accession number IPX000**2**  Supplementary Data 2
Genes (41): SCFD1, SF3B2, NSA2, PHB1, RAB6A, PBRM1, PSPC1, GOSR1, RAB3D, LSM12, EMG1, RAB1A, NONO, EIF3D, RAB14, TRAP1, RAB8A, AP2A2, SND1, G3BP1, PABPC1, MTDH, RAB15, SPAG1, TRIM28, CKAP4, NFXL1, AP3D1, ASPH, RAB35, RAB10, LARP1, CHD3, XRCC6, AP2B1, CLINT1, CDK12, IRS4, SFPQ, SMC3, RAB1B

Column: 42003_2020_1005_MOESM7_ESM.xlsx-Fig_2a-Unnamed_13; 42003_2020_1005_MOESM7_ESM.xlsx-Fig_2c-Unnamed_1
Caption: deposited in the iProx database (URL: http://www.iprox.org/page/PDV0141.html) and are available under the accession number IPX000**2**  Supplementary Data 2
Genes (82): EEF2, GCC1, TUBB2B, RAB43, FERMT2, H2AZ1, KRT17, RAB6A, RAB5A, RAB3D, RAB2A, DMXL1, WDR11, NUP155, SLC3A2, GBF1, TUBB6, SLC25A4, MON2, PTPRF, H2BC11, RAB7A, GOLGA2, USO1, DOCK5, TUBB8, EZR, RAN, RPL13A, VPS51, RAB3A, SCFD1, RUVBL1, ATP5F1B, ESYT1, DYNC1H1, SPTAN1, GOLGA3, RAB1A, TUBB4B, GOLGB1, DUSP23, CPS1, RAB33B, SEC24A, TMF1, CYFIP1, RAB35, RUVBL2, FASN, EIF4A1, PRKDC, RAB11B, COPA, RAB19, ARFGEF1, KRT77, RAB1B, ELMO2, SEC24B, RAB8A, ARFGEF2, SEC23A, HEATR5A, RAB14, PI4KA, TUBA1C, VPS35, POTEF, VPS13D, TUBA4A, SLC25A6, SEC24C, KRT18, ATP1A1, TFRC, RAB5B, RAB30, VPS45, GOSR1, RAB10, RAB8B

Column: 42003_2020_1005_MOESM7_ESM.xlsx-Fig_2b-Gene_Symbol
Caption: deposited in the iProx database (URL: http://www.iprox.org/page/PDV0141.html) and are available under the accession number IPX000**2**  Supplementary Data 2
Genes (613): RPL26, SFT2D3, RPL10, VDAC3, SEC24D, EPHB2, SERPINB3, BPIFA1, SRSF1, CAD, IPO5, MSH6, SRSF8, LYN, GOLGA1, UBE3C, STOML2, GNAS, LAMP2, RPL7A, SCRIB, DMXL1, VPS35, RAB19, PES1, RPL28, PHLDA2, BICD2, VPS13D, DSG1, H2BC12, RAB3GAP2, SRSF9, STX16, RABIF, NDFIP1, INSR, PSMA6, JUP, TAGLN2, RPS10, DOCK7, ERLIN1, TTC3, MYH9, CEMIP2, MYO18A, MRPL17, TBR1, XPO6, RAB43, MAD2L1, CPT1A, HNRNPH3, PYGL, GAR1, GBF1, RAB5B, RPS6, ZC3HAV1, SSRP1, TNPO3, COG1, FERMT2, SLC25A3, SEC24C, NUP188, RPSA, DHCR7, RRAS, RPL18, RPLP0, U2AF2, BANF1, ALB, PHB2, SRSF7, GAPDHS, SLC25A10, SLC25A6, RBBP4, SEC23B, NOD1, PNPO, FAM91A1, PCBP2, SEC24A, DPM1, EHD4, VPS51, SLC20A1, COPG1, RPS5, AHSA1, LYZ, PSMC6, RPL22, S100P, SLC7A5, SFXN1, TIMM44, HSP90AB1, DDX1, RPL9, VPS29, ARL1, EEF2, RAB11B, ANXA2, TUFM, PRPS2, PRKDC, KPNB1, DCD, MYO1E, MCM9, YKT6, KRT77, DARS1, CLINT1, KRT73, BID, SCFD1, EPHA2, WDR11, HEATR5A, H1-5, RPL35A, RAB14, KRT6A, PFKP, USO1, SHC1, NAP1L1, ITGB4, COPA, GOLGA2, H1-1, RPL31, SRPRB, ESYT1, CCT6A, TGM3, CDKN2A, TMF1, HSPA8, GEMIN4, TBC1D9B, PSEN1, SNRPB, KRT2, POP1, MYL6, DNAJB6, SLC16A3, LRBA, CHST1, GTF3C5, TUBA1C, IARS1, RPL30, ATP5F1A, MCM3, PSMD2, LRPPRC, PDCD6, SKP1, FADD, PCBP1, KLC2, TYMS, CYC1, IL18, CSDE1, KIDINS220, FLNC, MGST3, CTSD, PSMC5, PSMD8, DNM2, COG2, RPN1, RAB10, RPS12, AZGP1, SLC12A4, KRT1, RPS27, COG5, RAB1A, KCTD13, PALD1, MTHFD1, TUBB2B, RPL8, NUP93, SNTB2, DDX5, TUBB8, YES1, ZDHHC17, PLXNA1, PTPRF, SLC25A4, RAB8A, BLMH, OSBP, RAB27A, MMP12, RPL4, AGK, MYOF, RPL13A, JPH1, SLC12A2, TRIP11, ACLY, RBMX, PPIA, IMPDH2, ACBD3, VPS54, SEC24B, ACTB, VAMP2, PKM, DLST, DUSP23, DNAJA1, TTR, CPNE3, RPLP2, TRAP1, RAB21, HSPA1L, DDX21, RPL19, SEC23A, NUP155, SSR1, PIK3R4, RRAS2, SLC38A1, RPL15, ATP5F1C, NSUN2, MRPS34, IGF1R, PHB1, VPS53, RAB1B, SLC35E1, RPL34, GOPC, SLC3A2, SMC2, SERPINB12, EIF5A, MCM7, PRDX2, DHCR24, CSTA, RPS23, STT3A, EIF4G2, CHP1, NDUFA10, NIBAN2, TUBA4A, H2BC11, MSH2, TECR, PRDX4, CNNM2, MAGEC2, S100A9, KRT18, MAN1B1, NDUFA6, RPP30, UMPS, KRT16, PSMA5, RAB8B, MYH10, SLC39A14, TRADD, ITGA6, PSMC4, YIPF5, HNRNPC, ARF4, CUL4A, GOLGA3, SND1, ARPC4, RPL35, RUVBL2, ABI1, RAB3D, TEC, AP2M1, MYBBP1A, KIF5B, RSU1, GCC2, UCK1, KRT78, ATP6V1E1, UQCRC2, ATP6V1A, MAT2A, KRT14, DERL1, SLC4A5, CEP192, TCP1, NDUFS8, SCMH1, RPS18, BZW1, TBC1D15, RPL13, VANGL1, DDB1, RPL36, EIF4A1, RPL5, CCT7, EEF1G, TMEM33, SLC35B2, EFTUD2, GOLGA5, MON2, GOLGB1, TMCO1, RAB34, VPS45, FHAD1, PRAF2, ATP5F1B, KPRP, KPLCE, WDR7, HNRNPU, SCYL1, ATG9A, XPOT, IQGAP1, HSP90AA1, KRT17, RPS14, TRAPPC4, PRDX1, ATAD3B, CASK, SNRPD3, POTEF, BSG, SPTAN1, ZDHHC20, CAPZB, SRSF6, ARFGEF2, GAPDH, DDX39B, TRAPPC3, LDHA, SNRPD1, STX8, RPL21, DOCK5, STX5, IPO7, SLC26A2, EGFR, PRPF8, ATP6V1D, ARCN1, PI4KA, TUBB, CPNE1, HUWE1, ATP5PB, H2AZ1, XPO5, XPO1, VPS52, YIF1B, COG8, KPNA2, RPS19, HKDC1, KRT10, VDAC2, RPL32, UGCG, NOTCH2, RPL23A, VPS13B, RPL3, HSPA5, CLTC, DNAH5, GOSR2, ACTN4, RAB2A, RPL17, S100A8, STX6, RAN, KRT8, ATP6V1C1, AP3S1, RPS7, GOLPH3, TFRC, LARP4, RPL11, RPS20, BRIX1, SF3B1, MYO1C, NAA50, SLC1A5, HEATR1, TLN1, PLXNB2, HSPA9, PIP, S100A10, PCMT1, SEC22B, MTMR1, TMEM87A, SLC25A11, RPL6, SLC4A7, RAB5A, GPRC5A, CTPS1, SLC25A13, SCAMP3, ATP6V1G1, RARS1, RPS27A, GOSR1, RAB7A, GCC1, SNRPA1, RAB6A, SLC25A5, ARFGEF1, VPS26A, RAB30, TXN, CASP14, CUX1, RPS16, CCT8, RPS8, NUP205, RPS24, CDK3, RPS3, FN3K, MYCBP, ACSL3, MSN, ESYT2, RPL18A, PFKM, STOM, EZR, GRB2, NBEAL1, CCT5, DDX3X, ABCD3, PAICS, PSMC2, SLC30A1, USP32, STX7, LRRC40, RUVBL1, MRPS23, COG7, COPS2, RPLP1, PITHD1, DSP, MSH3, ERGIC1, TRAPPC1, STX4, SLC2A1, RAB3A, TRAPPC12, VAMP8, HSPB1, CHUK, RPL24, KRT5, SURF4, RPS3A, NDUFA13, CAND1, HOOK2, LBR, PARVA, RAB33B, ABCF1, RAB18, UQCR10, RPL14, RPL27, KRT9, CPS1, RAB9A, SNX12, COPB1, OSMR, SAR1A, RPS11, RAB35, ZFPL1, FLG2, HSPD1, GNL3, LYSMD3, ATP6V1F, RPS2, COG6, RAB24, RPS25, VAMP7, CPA4, RPS9, ATP5MG, H1-3, PHGDH, ATP5MF, SRM, RPL7, RAB31, TUBB4B, HNRNPH1, CDC23, EML6, YWHAQ, FASN, BAG2, ACACA, MCU, PSMC3, TRAPPC8, RPS13, YWHAE, ATXN10, ELOVL5, CYRIB, ATP6V1B2, HNRNPR, MACROH2A1, PCNA, ATP1A1, RPL38, NUCLEOLIN, TUBB6, RPL12, SPTBN1, CFL1, CCT4, PSMD1, RPS28, PSMD3, CCT3, HSPH1, ATP2A2, YWHAG, TMEM165, ELMO2, USP9X, DIRAS2, DMD, TPM3, NCKAP1, DYNC1H1, EPB41L1, CCT2, VAMP4, COG4, DYM, CD320, HNRNPK, ENO1, ATP5PO, MCM4, EEF1A1, RPS4X, GORAB, MIF, PLEKHA2, TRIP13, CYFIP1, PTGES, LDHB, RPL27A, S100A11, RPL10A

Column: 42003_2020_1005_MOESM7_ESM.xlsx-Fig_5c-Gene_Symbol
Caption: deposited in the iProx database (URL: http://www.iprox.org/page/PDV0141.html) and are available under the accession number IPX000**2**  Supplementary Data 2
Genes (212): RPS12, HNRNPL, DDX5, KRT9, TUBB, CCT8, TGM3, IPO5, RPL4, BYSL, CCT3, SNRPA, RARS1, STK38L, CAPZA2, NDUFA6, EIF3K, KRT5, TUBA1B, PSMD1, LYAR, PARP1, HNRNPA0, RPS11, CPNE7, ACTB, HNRNPD, SRSF1, DHX15, DAO, RPL11, RPL12, GEMIN5, PHGDH, CAD, RPS18, DDX39B, RAB19, RPS6, GEMIN2, RPLP0, UBTF, SNAPIN, PRDX4, RUVBL1, PKM, TNPO1, STRAP, PCBP1, MYO1B, HSPA8, RPS3, HNRNPK, DARS1, RPL5, EIF3B, DDX20, ARMC8, SFN, KHSRP, ACAP2, H2BC11, RPSA, ZMPSTE24, SRSF5, PDHA1, EIF3A, SF3A1, RANGAP1, HNRNPM, LDHB, RPL34, PDHB, DIRAS2, COPB2, PELP1, TRIM28, GAPDH, CASP14, RPS15A, GDI1, DDX17, EIF3E, CKAP5, RAB1A, RPLP2, PUF60, ATP5F1A, SPIN1, TPM3, PSMD3, DLAT, DBN1, SNRNP200, GNAS, RPL23A, PRMT5, KRT73, HSPA1L, UNC45A, PSMD2, SPTBN1, IARS1, LYZ, RPS10, RALY, ATAD3B, DSG1, HSPA5, RBMX, LRPPRC, EPRS1, GNL3, PSMC2, LIMA1, FLNB, EIF3H, RPL30, ACTN4, EEF1A2, KRT1, RPS27A, PRKDC, APMAP, HNRNPC, KRT10, RBM39, EIF3G, TRIM21, NIPAL4, RPL27A, H2BC12, STK38, RPL18A, KRT6A, RPS14, RPL27, RPL3, PRDX1, HNRNPA2B1, NOP2, DDX41, RPS3A, KRT16, RPL26, SRSF7, VIM, PABPC4, RPL13, RPS28, TRAP1, CSE1L, GDI2, MYO1C, H2AX, LMNB1, SSRP1, XRCC6, RPL14, RPS16, DNAJA1, CDK13, RPL24, MYH9, RPS4X, HSPA9, SNRNP70, ELAVL1, PLEC, MGA, MTA1, OAT, CLNS1A, RPL21, ILF3, HNRNPR, SPTAN1, EIF3M, TP53, GSTP1, MYH10, WDR77, DSC1, SNRPD2, RAN, HNRNPH1, G3BP1, SUSD2, DDX21, KRT14, NUP93, KPNA2, RPL13A, IRS4, KPLCE, GEMIN4, XRCC5, SRSF8, RPL22, TXN, KRT2, HSP90AB1, HEXIM2, SLC25A5, NUCLEOLIN, USP15, RPS19, PRPF19, PSMC3, SERPINB12, HNRNPU, RPS25

Column: 42003_2020_1005_MOESM7_ESM.xlsx-Supplementary_Fig_15-Gene_Symbol
Caption: deposited in the iProx database (URL: http://www.iprox.org/page/PDV0141.html) and are available under the accession number IPX000**2**  Supplementary Data 2
Genes (173): SRSF7, RPS5, RPL14, DSC1, GDI2, RPL3, ACTN4, EIF3CL, TCP1, PABPC1, CCT6A, DHX15, ELAVL1, HSPA8, RPL12, IARS1, NDUFA6, SF3B1, RPS14, HNRNPC, DARS1, UNC45A, RAB19, RPL23A, RPL7, RPLP0, CCT8, GNAS, MYO1C, RPS2, TP53, HNRNPD, HNRNPU, RAB1A, DCD, H2AX, PELP1, H2BC12, KRT10, CAPZA2, KRT1, CLTC, RPL13A, SPTBN1, SNRPA1, RPL6, RUVBL1, KHSRP, HSPA9, STK38, TAF4, HNRNPA2B1, MAT2A, LARP4B, EIF3M, PRDX1, RPS18, EIF3K, HSPA1L, SPIN1, DDX21, RPL4, GNL3, GSTP1, RPS4X, ACTB, XRCC5, RPL24, LMNB1, EIF3G, DDX39B, EEF1A2, TAB1, RPS12, TUBB, DDX5, EIF3A, SRSF8, RPL27, CCT7, SPTAN1, WDR77, DDX17, EIF4B, RPS8, RPL11, RPS6, CPNE7, LYZ, KRT16, PRMT5, DHX9, RPL26, CSE1L, RIOK1, KRT14, RPS28, UBTF, CASP14, DDX41, CLNS1A, VIM, GDI1, DDX20, DSG1, EIF3B, PDHA1, DDX3X, FLNA, IRS4, CHML, ZMPSTE24, RPL18A, SNRPD2, LIMA1, EFTUD2, PARP1, MTA1, TXN, SNRPA, EIF3H, RPL13, KRT6A, EIF3L, RPLP2, RPS19, HNRNPH1, XRCC6, RPL30, NUCLEOLIN, SSRP1, EIF3I, KPNA2, GAPDH, KRT9, RPL10A, RPSA, PRPF19, RPL22, PCBP1, RPL5, GEMIN4, MYO1B, HNRNPR, TRIM21, G3BP1, RPS16, RPS25, PSMD3, RPL27A, ILF3, RBMX, RPS3, RPS3A, OAT, CCT3, HSP90AB1, ATP5F1A, HNRNPL, HNRNPM, PUF60, KRT5, RPS11, KRT2, HNRNPK, RPS9, RALY, TUBA1B, HSPA5, SNRPD3, GEMIN2, EIF3E, SNRPB
